Source: Rummagene, which extracts columns of genes from supplementary tables. Genes are given as human symbols even where the study used another organism, and not in the table's order.

Genes (231): ABCC3, ADAMTSL5, ANKRD9, ANTXR2, ARHGAP22, ARHGAP29, ARHGAP42, ARHGEF17, ARHGEF40, ARMCX3, ARNT2, ASF1B, ATG16L2, ATOH8, ATP1B1, AXL, BASP1, BCAR3, BDNF, BICC1, BNC2, C11orf24, C11orf68, C1orf52, CALU, CAMK2N1, CAP2, CBX6, CCBE1, CCDC14, CCDC71L, CCDC80, CCDC85B, CCDC9B, CCND1, CD68, CDCA3, CDH24, CDKN2C, CENPK, CEP126, CFL2, CNN3, CNPY4, COL4A1, COL4A2, COTL1, CPNE2, CPNE7, CREB3L2, CSF1, CSRP2, CXXC5, DHFR, DKK1, DLC1, DLG4, DNMT1, DONSON, DRAP1, DSN1, DUSP4, DYNC2H1, E2F7, EIF5A2, ENC1, EPB41L2, F3, FAAP20, FAM20C, FAP, FBN1, FBXO17, FHOD3, FILIP1L, FOXD1, GALK1, GCLM, GCNT1, GINS2, GLIPR1, GNG11, GNG5, GPAM, GPR176, GSDMD, GTSE1, HABP4, HAS3, HCN2, HDAC9, HECW2, HJURP, HMGA2, HOXA3, HSPA12A, HTR7, HYCC1, ID2, IGFBP3, INSIG1, ITGA4, ITGA5, ITGB5, KCNAB2, KCTD17, KIF3C, KIFC3, KLF12, L1CAM, LARP6, LOXL2, LPXN, MAGED2, MAP1B, MAPK11, MAPK12, MARCKS, MATN2, MCAM, MCM10, MCM4, MCM5, MCM6, MCRIP1, MDFIC, METRNL, MICAL2, MMD, MOK, MXD3, MXRA7, MYBL2, NDC80, NECTIN3, NLGN2, NLRP1, NOL4L, NREP, NRP1, NRP2, NRSN2, NT5DC2, NT5E, NUAK1, NUCB2, P3H1, PAQR4, PCDH7, PDGFC, PDLIM7, PEG10, PGM2L1, PHLDA1, PIGK, PIK3CD, PKMYT1, PLAU, PLAUR, PLEKHG2, PMEPA1, POFUT2, PRDM1, PRICKLE2, PRKACB, PRKCA, PSD3, PTBP2, RAD51AP1, RAI14, RBPMS, RECK, RELT, RGL1, RGMB, RPF1, RRM2, SACS, SAMD4A, SCARA3, SCRN1, SEC24D, SELENOM, SEMA3B, SERPINB2, SERPINB7, SEZ6L2, SH2B3, SKIL, SLC4A3, SLC6A6, SMARCA1, SMIM29, SMPD1, SMTN, SMYD3, SPC25, SPEG, SPOCK1, SPRED1, STARD10, STC2, SYDE1, SYNC, SYNJ2, TAGLN, TCIRG1, TEDC2, TENM3, TENM4, TGFB1I1, THSD4, TIMP2, TK1, TLN2, TMEM54, TPM1, TPST1, TRAM2, TSPAN5, TUB, TUBA1A, UACA, UBASH3B, VEGFC, VLDLR, WDR62, WDR76, ZEB1, ZNF503, ZNF697
Column: 12885_2021_8511_MOESM1_ESM.xlsx-ETCC-006_up-ETCC-006_genes_overexpressed_compared_to_MCF10A_p-value_0_05
Caption: After RNA sequencing, reads were trimmed and filtered for quality with Trimmomatic [2**1**]  Additional file 1. Differentially expressed genes in ETCC-006 and ETCC-010 cell lines compared to MCF10A cells as determined by RNAseq. Genes that are over- and under-expressed and are unique to ETCC-006 and ETCC-010 cell lines are listed in separate sheets (ETCC-006_up; ETCC-006_down; ETCC-010_up; ETCC-010_down), as well as genes common between the two lines (Common_up and Common_down). Included in the files are the Ensembl gene identifiers, gene name and differential expression criteria, most notably log2(FC) and p-value. Only genes with a p-value < 0.05 are included

Genes (231): ABCC3, ADAMTSL5, ANKRD9, ANTXR2, ARHGAP22, ARHGAP29, ARHGAP42, ARHGEF17, ARHGEF40, ARMCX3, ARNT2, ASF1B, ATG16L2, ATOH8, ATP1B1, AXL, BASP1, BCAR3, BDNF, BICC1, BNC2, C11orf24, C11orf68, C1orf52, CALU, CAMK2N1, CAP2, CBX6, CCBE1, CCDC14, CCDC71L, CCDC80, CCDC85B, CCDC9B, CCND1, CD68, CDCA3, CDH24, CDKN2C, CENPK, CEP126, CFL2, CNN3, CNPY4, COL4A1, COL4A2, COTL1, CPNE2, CPNE7, CREB3L2, CSF1, CSRP2, CXXC5, DHFR, DKK1, DLC1, DLG4, DNMT1, DONSON, DRAP1, DSN1, DUSP4, DYNC2H1, E2F7, EIF5A2, ENC1, EPB41L2, F3, FAAP20, FAM20C, FAP, FBN1, FBXO17, FHOD3, FILIP1L, FOXD1, GALK1, GCLM, GCNT1, GINS2, GLIPR1, GNG11, GNG5, GPAM, GPR176, GSDMD, GTSE1, HABP4, HAS3, HCN2, HDAC9, HECW2, HJURP, HMGA2, HOXA3, HSPA12A, HTR7, HYCC1, ID2, IGFBP3, INSIG1, ITGA4, ITGA5, ITGB5, KCNAB2, KCTD17, KIF3C, KIFC3, KLF12, L1CAM, LARP6, LOXL2, LPXN, MAGED2, MAP1B, MAPK11, MAPK12, MARCKS, MATN2, MCAM, MCM10, MCM4, MCM5, MCM6, MCRIP1, MDFIC, METRNL, MICAL2, MMD, MOK, MXD3, MXRA7, MYBL2, NDC80, NECTIN3, NLGN2, NLRP1, NOL4L, NREP, NRP1, NRP2, NRSN2, NT5DC2, NT5E, NUAK1, NUCB2, P3H1, PAQR4, PCDH7, PDGFC, PDLIM7, PEG10, PGM2L1, PHLDA1, PIGK, PIK3CD, PKMYT1, PLAU, PLAUR, PLEKHG2, PMEPA1, POFUT2, PRDM1, PRICKLE2, PRKACB, PRKCA, PSD3, PTBP2, RAD51AP1, RAI14, RBPMS, RECK, RELT, RGL1, RGMB, RPF1, RRM2, SACS, SAMD4A, SCARA3, SCRN1, SEC24D, SELENOM, SEMA3B, SERPINB2, SERPINB7, SEZ6L2, SH2B3, SKIL, SLC4A3, SLC6A6, SMARCA1, SMIM29, SMPD1, SMTN, SMYD3, SPC25, SPDL1, SPEG, SPOCK1, SPRED1, STARD10, STC2, SYDE1, SYNC, SYNJ2, TAGLN, TCIRG1, TEDC2, TENM4, TGFB1I1, THSD4, TIMP2, TK1, TLN2, TMEM54, TPM1, TPST1, TRAM2, TSPAN5, TUB, TUBA1A, UACA, UBASH3B, VEGFC, VLDLR, WDR62, WDR76, ZEB1, ZNF503, ZNF697
Column: 12885_2021_8511_MOESM1_ESM.xlsx-ETCC-006_up-Unnamed_1

Genes (191): ABCA5, ABLIM1, ACP6, ACSL1, ADAM15, ADGRE5, ADIRF, ALDH3A2, ANXA3, AP1S3, ARL4A, ARRDC4, ASS1, AVPI1, BCL2L11, BCR, BIRC3, BTG1, C1orf74, C6orf132, CAPG, CASP4, CASZ1, CAVIN2, CD24, CD82, CDC42SE2, CDK18, CDKN1A, CDS1, CEBPD, CELSR2, CIPC, COL4A6, CRABP2, CREG1, CRYBG1, DAB2IP, DDIT4, DGKA, DLG5, DNER, DSC3, DSG2, DTX4, DYRK1B, EFNA1, EFNB1, ELL3, ELMO3, EPAS1, EPB41L4A, EPB41L4B, EPHX2, ETS2, F2RL1, FADS2, FAM241A, FBXL16, FLRT3, FOXO1, GALNT3, GAREM1, GCLC, GIT1, GLS2, GM2A, GPRC5A, GPRC5C, H2AC25, HLA-A, HSBP1L1, HSPA4L, IFIH1, IFNGR1, IGSF9B, IL1A, IMPA2, ITPKB, ITPKC, JUP, KCNIP3, KCTD12, KDM7A, KIAA1217, KLF4, KLF5, KLHL29, KRT10, KRT8, LAMA3, LAMB3, LDLRAD3, LGALS3BP, LIMK2, LLGL2, LRATD2, LRBA, LTB4R, MAP3K21, MAP3K5, MCC, MDM2, MFSD2A, MFSD6, MIOS, MR1, MSLN, MYC, NAPRT, NAV2, NBEAL2, NCOA7, NEO1, NFIA, NOTCH1, NUPR1, OCIAD2, OSBP2, OSBPL5, PARD6G, PDE4D, PER1, PIK3C2B, PKP2, PKP3, PLEKHA6, PLEKHG3, PLEKHG5, PLXNB1, PNRC1, PPARGC1B, PPTC7, PRKAG2, PRKX, PROS1, PRRG4, PSTPIP2, PTER, PTK2B, PTPN6, RAB3D, RAB3IP, RAB4A, RABGGTA, RALGAPA2, RGS2, RNF144B, RNF44, S100A10, S100A2, SDC3, SEC14L2, SEMA3F, SESN1, SFN, SH3YL1, SIK1, SLC22A23, SLC22A5, SLC30A1, SLC7A11, SOX15, SPTBN2, SRGAP3, STAT3, STOM, STON2, STXBP2, SYNE2, TACC2, TACSTD2, TBC1D8, TENT5B, TFPI, TGFBR3, TLE3, TMEM164, TMEM33, TNFRSF10A, TP53I3, TP53INP1, TRERF1, TRIM35, TSC22D3, TSPYL2, TTC39B, TYMP, ZBTB43, ZBTB7B, ZNF219
Column: 12885_2021_8511_MOESM1_ESM.xlsx-ETCC-006_down-ETCC-006_genes_underexpressed_compared_to_MCF10A_p-value_0_05

Genes (188): ABCA5, ABLIM1, ACP6, ACSL1, ADAM15, ADIRF, ALDH3A2, ANXA3, AP1S3, ARL4A, ARRDC4, ASS1, AVPI1, BCL2L11, BCR, BIRC3, BTG1, C1orf74, C6orf132, CAPG, CASP4, CASZ1, CAVIN2, CD24, CD82, CDC42SE2, CDK18, CDKN1A, CDS1, CEBPD, CELSR2, CIPC, COL4A6, CRABP2, CREG1, DAB2IP, DDIT4, DGKA, DLG5, DNER, DSC3, DSG2, DTX4, DYRK1B, EFNA1, EFNB1, ELL3, ELMO3, EPAS1, EPB41L4A, EPB41L4B, EPHX2, ETS2, F2RL1, FADS2, FAM241A, FBXL16, FLRT3, FOXO1, GALNT3, GAREM1, GCLC, GIT1, GLS2, GM2A, GPRC5A, GPRC5C, H2AC25, HLA-A, HSBP1L1, HSPA4L, IFIH1, IFNGR1, IGSF9B, IL1A, IMPA2, ITPKB, ITPKC, JUP, KCNIP3, KCTD12, KDM7A, KIAA1217, KLF4, KLF5, KLHL29, KRT10, KRT8, LAMA3, LAMB3, LDLRAD3, LGALS3BP, LIMK2, LLGL2, LRATD2, LRBA, LTB4R, MAP3K5, MCC, MDM2, MFSD2A, MFSD6, MIOS, MR1, MSLN, MYC, NAPRT, NAV2, NBEAL2, NCOA7, NEO1, NFIA, NOTCH1, NUPR1, OCIAD2, OSBP2, OSBPL5, PARD6G, PDE4D, PER1, PIK3C2B, PKP2, PKP3, PLEKHA6, PLEKHG3, PLEKHG5, PLXNB1, PNRC1, PPARGC1B, PPTC7, PRKAG2, PRKX, PROS1, PRRG4, PSTPIP2, PTER, PTK2B, PTPN6, RAB3D, RAB3IP, RAB4A, RABGGTA, RALGAPA2, RGS2, RNF144B, RNF44, S100A10, S100A2, SDC3, SEC14L2, SEMA3F, SESN1, SFN, SH3YL1, SIK1, SLC22A23, SLC22A5, SLC30A1, SLC7A11, SOX15, SPTBN2, SRGAP3, STAT3, STOM, STON2, STXBP2, SYNE2, TACC2, TACSTD2, TBC1D8, TENT5B, TFPI, TGFBR3, TLE3, TMEM164, TMEM33, TNFRSF10A, TP53I3, TP53INP1, TRERF1, TRIM35, TSC22D3, TSPYL2, TTC39B, TYMP, ZBTB43, ZBTB7B, ZNF219
Column: 12885_2021_8511_MOESM1_ESM.xlsx-ETCC-006_down-Unnamed_1

Genes (245): ABCC3, ACBD7, ACO1, AHI1, AKAP12, AKR1B1, ALDH1A3, ALYREF, ANKRD9, AOX1, ARHGAP26, ARHGAP29, ARMC9, ARMCX3, ASF1B, ATAD3B, ATP2B1, ATP6V0E2, ATP8B2, AURKB, AXL, BDKRB1, BDNF, BIRC2, BMERB1, C9orf40, CA9, CALU, CAMK1, CAMK2N1, CBX6, CCBE1, CCDC85B, CCDC9B, CCND1, CD320, CD68, CDC25A, CDC45, CDCA3, CDCA7, CDH24, CDIN1, CDR2, CENPK, CFL2, CNN3, COL18A1, COL4A1, COL4A2, COTL1, CPA4, CPNE7, CSF1, CTNNAL1, CTXN1, CUTC, CXCL2, DCUN1D5, DDAH1, DLC1, DLG4, DOCK11, DONSON, DRAP1, DSN1, DUSP4, DUSP5, DYNC2H1, EIF5A2, ENKD1, EPB41L2, EPHA2, ERCC6L, ESCO2, EXO1, F3, FAM107B, FAM167A, FAM171A1, FBN1, FBXO17, FBXO2, FBXO5, FEN1, FHL1, FILIP1L, FOXA1, FTL, GABRE, GALK1, GALNT7, GCLM, GINS1, GINS2, GPR176, GULP1, HABP4, HACD1, HBS1L, HELLS, HJURP, HK2, HMGA1, HMGA2, HSF2, IDH2, IKBKG, IL1B, INSIG1, ITGA4, ITGA5, ITGB5, KCNAB2, KCTD17, KIF3C, KIF7, KIFC3, LARP6, LIF, LIMCH1, LOXL2, LPXN, LRP8, LRRC20, LTBP3, LXN, MAP1B, MAPK12, MATN2, MCM10, MCM5, MCM6, MCM7, MEIS2, METTL21A, MICAL2, MLF1, MLLT11, MOK, MOSPD1, MRC2, MTFR2, MXRA7, MYBL2, NCAPG2, NECAB3, NEIL3, NFE2L3, NICOL1, NMT2, NRP1, NRP2, NT5E, NTN4, NUCB2, ORC6, PANX2, PAQR4, PARP2, PCDH7, PDXP, PEX7, PHLDA2, PIMREG, PKIG, PKMYT1, PLAAT3, PLEK2, PLPP2, POFUT2, POLA2, PRKCA, PRPS2, PTGR1, QSOX1, RAD51AP1, RAD54L, RAI14, RCAN1, RELT, REXO5, RFC2, RFC4, RHOBTB3, RMI2, RND3, RNF24, RRM2, RUSC2, SAMHD1, SAPCD2, SCRN1, SELENOM, SERPINE1, SEZ6L2, SFMBT2, SH2B3, SHB, SHCBP1, SLC35E4, SLC7A11, SMARCD3, SMTN, SNCA, SNRPA1, SNTA1, SPC25, SPOCK1, SPRED1, STC1, STK39, SYDE1, TBC1D32, TBL1X, TBPL1, TBX3, TCEAL3, TEDC1, TEX30, TFPI, THBS2, TK1, TMEM123, TMEM54, TPST1, TRIB1, TSPAN5, TXNRD1, TYRO3, UACA, UBASH3B, UBE2S, UGDH, UPP1, VEGFC, VLDLR, WDR62, WDR76, WFS1, YAP1, ZDHHC2, ZEB1, ZNRF1, ZSWIM4
Column: 12885_2021_8511_MOESM1_ESM.xlsx-ETCC-010_up-ETCC-010_genes_overexpressed_compared_to_MCF10A_p-value_0_05

Genes (244): ABCC3, ACBD7, ACO1, AHI1, AKAP12, AKR1B1, ALDH1A3, ALYREF, ANKRD9, AOX1, ARHGAP26, ARHGAP29, ARMC9, ARMCX3, ASF1B, ATAD3B, ATP2B1, ATP6V0E2, ATP8B2, AURKB, AXL, BDKRB1, BDNF, BIRC2, BMERB1, C9orf40, CA9, CALU, CAMK1, CAMK2N1, CBX6, CCBE1, CCDC85B, CCDC9B, CCND1, CD320, CD68, CDC25A, CDC45, CDCA3, CDCA7, CDH24, CDIN1, CDR2, CENPK, CFL2, CNN3, COL18A1, COL4A1, COL4A2, COTL1, CPA4, CPNE7, CSF1, CTNNAL1, CTXN1, CUTC, CXCL2, DCUN1D5, DDAH1, DLC1, DLG4, DOCK11, DONSON, DRAP1, DSN1, DUSP4, DUSP5, DYNC2H1, EIF5A2, ENKD1, EPB41L2, EPHA2, ERCC6L, ESCO2, EXO1, F3, FAM107B, FAM167A, FAM171A1, FBN1, FBXO17, FBXO2, FBXO5, FEN1, FHL1, FILIP1L, FOXA1, FTL, GABRE, GALK1, GALNT7, GCLM, GINS1, GINS2, GPR176, GULP1, HABP4, HACD1, HBS1L, HELLS, HJURP, HK2, HMGA1, HMGA2, HSF2, IDH2, IKBKG, IL1B, INSIG1, ITGA4, ITGA5, ITGB5, KCNAB2, KCTD17, KIF3C, KIF7, KIFC3, LARP6, LIF, LIMCH1, LOXL2, LPXN, LRP8, LRRC20, LTBP3, LXN, MAP1B, MAPK12, MATN2, MCM10, MCM5, MCM6, MCM7, MEIS2, METTL21A, MICAL2, MLF1, MLLT11, MOK, MOSPD1, MRC2, MTFR2, MXRA7, MYBL2, NCAPG2, NECAB3, NEIL3, NFE2L3, NICOL1, NMT2, NRP1, NRP2, NT5E, NTN4, NUCB2, ORC6, PANX2, PAQR4, PARP2, PCDH7, PDXP, PEX7, PHLDA2, PIMREG, PKIG, PKMYT1, PLAAT3, PLEK2, PLPP2, POFUT2, POLA2, PRKCA, PRPS2, PTGR1, QSOX1, RAD51AP1, RAD54L, RAI14, RCAN1, RELT, RFC2, RFC4, RHOBTB3, RMI2, RND3, RNF24, RRM2, RUSC2, SAMHD1, SAPCD2, SCRN1, SELENOM, SERPINE1, SEZ6L2, SFMBT2, SH2B3, SHB, SHCBP1, SLC35E4, SLC7A11, SMARCD3, SMTN, SNCA, SNRPA1, SNTA1, SPC25, SPOCK1, SPRED1, STC1, STK39, SYDE1, TBC1D32, TBL1X, TBPL1, TBX3, TCEAL3, TEDC1, TEX30, TFPI, THBS2, TK1, TMEM123, TMEM54, TPST1, TRIB1, TSPAN5, TXNRD1, TYRO3, UACA, UBASH3B, UBE2S, UGDH, UPP1, VEGFC, VLDLR, WDR62, WDR76, WFS1, YAP1, ZDHHC2, ZEB1, ZNRF1, ZSWIM4
Column: 12885_2021_8511_MOESM1_ESM.xlsx-ETCC-010_up-Unnamed_1

Genes (236): ABCB6, ABCC2, ABHD5, ABLIM3, ACSL1, AHNAK2, ALDH7A1, ARAP2, ARHGAP32, ARL15, ARL4D, ASS1, BCL2L11, BTG1, C1orf74, C21orf91, C22orf23, C3, C6orf132, CARD6, CCNG1, CCNG2, CD109, CDC42SE2, CDON, CELSR2, CERS6, CMKLR2, COBLL1, COQ8A, CREBRF, CREG1, CYB5A, CYB5R1, DAB2IP, DCAF6, DDIT4, DGKA, DIXDC1, DLG5, DMD, DMKN, DOP1A, DSC3, DSE, DSEL, DSG2, DTX4, DUSP1, DUSP10, EFEMP1, EFNB1, ELF1, ELK4, ELMO3, EMP1, EPB41L4A, EPB41L5, EPHB3, EPHX2, ERBB3, F11R, FADS2, FAM241A, FEM1B, FKBP5, FOSL2, FOXO3, FRRS1, GAB1, GALNT3, GBP2, GLS2, GM2A, GNAO1, GRINA, H1-0, HADHB, HELZ, HIPK3, HLA-A, HMGCR, IGSF3, IGSF9B, IL6R, INKA2, IRX2, IRX5, ITM2B, ITPKB, ITPKC, JUP, KCNIP3, KCNK1, KCNN4, KCTD12, KCTD3, KDM5B, KIAA1217, KLF13, KLF3, KLF5, KLHL24, KRT10, KRT8, LAMA3, LAMC2, LDLRAD3, LIMK2, LLGL2, LMBRD1, LOX, LPAR6, LRIG1, LRP1, LTB4R, MDM2, MECOM, MEIS1, MFSD2A, MINDY1, MIOS, MOCOS, MOCS1, MPZL1, MR1, MROH6, MSLN, MT1E, MT1X, MYO6, NAPRT, NCK2, NDRG1, NEO1, NFIA, NIPAL2, NNMT, NOTCH1, NUPR1, OSBPL5, PAPLN, PARD6G, PCMTD1, PDCD4, PER1, PERP, PEX6, PIK3IP1, PLD2, PLEKHG4, PLEKHG5, PLXNA2, PLXNB1, PNRC1, PPARGC1B, PPP1R13L, PPTC7, PRKX, PRRG4, PTGFRN, PTK2B, PTPN13, PTPN14, PTPN6, RAB4A, RABGGTA, RALGAPA2, RC3H1, RCOR3, RETSAT, RGS2, RHOD, RIN2, RIOK3, RIPK4, RNF144B, ROBO1, ROR1, RPUSD4, RREB1, RRM2B, S100A2, SAMD9, SC5D, SDC3, SEC14L2, SERINC2, SERPINB2, SFRP1, SH3YL1, SIK1, SLC22A23, SLC22A5, SLC30A1, SLC37A2, SLC39A6, SLC7A5, SLC9A9, SMYD2, SNAI2, SNN, SOX15, SOX4, STON2, STX6, SVIL, SYNE2, TACC2, TACSTD2, TAGLN, TENT5B, TGFBI, TGFBR3, TMEM63B, TMEM64, TMOD2, TNFRSF10D, TOR1AIP2, TP53I3, TP53INP1, TPD52L1, TRERF1, TRIM35, TRPS1, TSPYL2, TXNIP, TYMP, UBXN2B, VGLL3, ZBED6, ZBTB44, ZMAT3, ZNF185, ZNF395, ZNF525
Column: 12885_2021_8511_MOESM1_ESM.xlsx-ETCC-010_down-ETCC-010_genes_underexpressed_compared_to_MCF10A_p-value_0_05; 12885_2021_8511_MOESM1_ESM.xlsx-ETCC-010_down-Unnamed_1

Genes (98): ABCC3, ANKRD9, ARHGAP29, ARMCX3, ASF1B, AXL, BDNF, CALU, CAP2, CBX6, CCDC80, CCDC9B, CCND1, CD68, CDCA3, CDH24, CENPK, CFL2, CNN3, COL4A1, COL4A2, COTL1, CPNE7, CSF1, DLC1, DLG4, DONSON, DRAP1, DSN1, DUSP4, DYNC2H1, EIF5A2, EPB41L2, F3, FBN1, FBXO17, FILIP1L, GALK1, GCLM, GINS2, GPR176, HABP4, HJURP, HMGA2, INSIG1, ITGA4, ITGA5, ITGB5, KCNAB2, KCTD17, KIF3C, KIFC3, LARP6, LOXL2, LPXN, MAP1B, MAPK12, MATN2, MCM10, MCM5, MCM6, MICAL2, MOK, MXRA7, MYBL2, NRP1, NRP2, NT5E, NUCB2, PAQR4, PCDH7, PKMYT1, POFUT2, PRKCA, RAD51AP1, RAI14, RELT, RRM2, SCRN1, SELENOM, SEZ6L2, SH2B3, SMTN, SPC25, SPOCK1, SPRED1, SYDE1, TK1, TMEM54, TPST1, TSPAN5, UACA, UBASH3B, VEGFC, VLDLR, WDR62, WDR76, ZEB1
Column: 12885_2021_8511_MOESM1_ESM.xlsx-Common_up-Common_ETCC-006_and_ETCC-010_genes_overexpressed_compared_to_MCF10A_p-value_0_05

Genes (99): ABCC3, ANKRD9, ARHGAP29, ARMCX3, ASF1B, AXL, BDNF, CALU, CAMK2N1, CBX6, CCBE1, CCDC85B, CCDC9B, CCND1, CD68, CDCA3, CDH24, CENPK, CFL2, CNN3, COL4A1, COL4A2, COTL1, CPNE7, CSF1, DLC1, DLG4, DONSON, DRAP1, DSN1, DUSP4, DYNC2H1, EIF5A2, EPB41L2, F3, FBN1, FBXO17, FILIP1L, GALK1, GCLM, GINS2, GPR176, HABP4, HJURP, HMGA2, INSIG1, ITGA4, ITGA5, ITGB5, KCNAB2, KCTD17, KIF3C, KIFC3, LARP6, LOXL2, LPXN, MAP1B, MAPK12, MATN2, MCM10, MCM5, MCM6, MICAL2, MOK, MXRA7, MYBL2, NRP1, NRP2, NT5E, NUCB2, PAQR4, PCDH7, PKMYT1, POFUT2, PRKCA, RAD51AP1, RAI14, RELT, RRM2, SCRN1, SELENOM, SEZ6L2, SH2B3, SMTN, SPC25, SPOCK1, SPRED1, SYDE1, TK1, TMEM54, TPST1, TSPAN5, UACA, UBASH3B, VEGFC, VLDLR, WDR62, WDR76, ZEB1
Column: 12885_2021_8511_MOESM1_ESM.xlsx-Common_up-Unnamed_1

Genes (89): ACSL1, ASS1, BCL2L11, BTG1, C1orf74, C6orf132, CDC42SE2, CELSR2, CREG1, DAB2IP, DDIT4, DGKA, DLG5, DSC3, DSG2, DTX4, EFNB1, ELMO3, EPB41L4A, EPHX2, FADS2, FAM241A, GALNT3, GLS2, GM2A, HLA-A, IGSF9B, ITPKB, ITPKC, JUP, KCNIP3, KCTD12, KIAA1217, KLF5, KRT10, KRT8, LAMA3, LDLRAD3, LIMK2, LLGL2, LTB4R, MDM2, MFSD2A, MIOS, MR1, MSLN, NAPRT, NEO1, NFIA, NOTCH1, NUPR1, OSBPL5, PARD6G, PER1, PLEKHG5, PLXNB1, PNRC1, PPARGC1B, PPTC7, PRKX, PRRG4, PTK2B, PTPN6, RAB4A, RABGGTA, RALGAPA2, RGS2, RNF144B, S100A2, SDC3, SEC14L2, SH3YL1, SIK1, SLC22A23, SLC22A5, SLC30A1, SOX15, STON2, SYNE2, TACC2, TACSTD2, TENT5B, TGFBR3, TP53I3, TP53INP1, TRERF1, TRIM35, TSPYL2, TYMP
Column: 12885_2021_8511_MOESM1_ESM.xlsx-Common_down-Common_ETCC-006_and_ETCC-010_genes_underexpressed_compared_to_MCF10A_p-value_0_05; 12885_2021_8511_MOESM1_ESM.xlsx-Common_down-Unnamed_1

Genes (8): AURKA, BIRC5, CCNB1, ERBB2, ESR1, GSTM1, MYBL2, UBC
Column: 12885_2021_Article_8511.nxml--Target_Gene
Caption: of the melting curve, results were normalized to the expression of ubiquitin C, UBC [**1**]  DNA primers for qRT-PCR analyses of gene expressionBIRC5CCNB1ESR1GSTM1HER2MK167MYBL2STK15PRUBC

Paper: PMC8268371
